Paper: PMC2896697 (part 2 of 4)
Source: Rummagene, which extracts columns of genes from supplementary tables. Genes are given as human symbols even where the study used another organism, and not in the table's order.

Column: 425939.f1.xls-UP-hsa-mir-320c
Genes (521): ABCC5, ABHD13, ACAP2, ACVR2B, ADGRL1, ADIPOR1, AGFG1, AIF1L, AK2, ALG9, ALKBH5, ANKFY1, ANKH, ANKRD13A, ANKRD52, AP3M1, APBA2, ARF1, ARFIP1, ARHGAP26, ARHGAP44, ARHGEF39, ARL4A, ARL5A, ARL8B, ARMC1, ARMCX2, ARPC5, ARPP19, ASH2L, ATF7IP2, ATG14, ATL3, ATP11A, ATP13A3, ATP6V1A, ATRX, AUTS2, B4GALT6, BAHD1, BAK1, BANP, BCAT1, BHLHE22, BICDL2, BLCAP, BMI1, BMP3, BOD1L1, C21orf91, CACNA1C, CALD1, CALM3, CALN1, CAPRIN1, CBL, CCND2, CCNL2, CD99L2, CDH2, CDH20, CDK13, CDK6, CDKN1C, CEMIP2, CEP68, CHFR, CHGA, CHIC1, CKAP5, CLASP1, CLASP2, CLCN5, CMPK1, CNBP, CNOT4, CNOT6L, CNOT7, COPS2, CPD, CPEB1, CPEB3, CREBRF, CRK, CRKL, CSNK1E, CTSB, CUX1, CXCL14, CYBRD1, CYLD, CYRIB, CYTH1, CYTH3, DAZAP1, DBN1, DCAF12, DCBLD2, DCP1A, DCUN1D4, DESI2, DHDDS, DHX15, DICER1, DIP2C, DIXDC1, DLG1, DLG2, DLGAP4, DLX1, DMD, DNAJA2, DNER, DPM2, DPYSL3, DTNA, E2F1, E2F3, ECPAS, EEF1AKMT2, EFS, EGR3, EIF2B1, EIF5A2, ELL2, ELOVL6, EMILIN2, ENAH, ENPEP, EPB41L4B, EPN2, EREG, ERMN, ESRRG, ETS2, ETV1, EVI5, EYA4, F13A1, FAM117B, FAM120C, FANCF, FBXW7, FHIP2A, FIGN, FKBP5, FLNC, FLRT3, FOXO3, FOXQ1, FXR1, FZD3, GABPB2, GCNT4, GDAP1, GHITM, GID4, GLIS3, GLRA3, GMCL1, GMFB, GNAI1, GNS, GOLGA1, GOLGA3, GOT2, GPBP1, GPR107, GPR88, GRB2, GSPT1, GSPT2, GTPBP2, GXYLT1, H3-3B, HACD3, HAS3, HDAC4, HELZ, HEY1, HIPK2, HIPK3, HIVEP2, HLTF, HNRNPC, HNRNPF, HOXA10, HS2ST1, HS6ST1, HSPA4, ID4, IFT57, IGF1, IGF1R, IGF2BP3, IKZF2, IL6R, ING5, INSM1, IPO5, KAT6B, KCMF1, KCNS3, KCTD2, KCTD9, KDM7A, KDSR, KIAA1549, KIF26A, KITLG, KLF13, KLHL36, KRIT1, LAMP1, LDLRAD4, LHFPL3, LIMCH1, LIN7C, LMO3, LNPK, LOXL3, LPIN3, LRP6, LRRC4, LRRTM1, MAGI1, MAP1LC3B, MAPK1, MAPK1IP1L, MAPK8IP3, MAT2A, MAX, MDK, MED21, MEGF11, MEIS2, MEX3A, MEX3B, MEX3D, MGRN1, MIDEAS, MIER1, MIER3, MINDY2, MKLN1, MLLT3, MMP16, MN1, MOB3B, MOB3C, MRFAP1, MRPL22, MRPS25, MSANTD4, MTDH, MTMR12, MYH10, MYO10, MYRF, MYT1L, MZT1, N4BP1, NAA40, NABP1, NALF1, NAP1L5, NCAPD3, NCDN, NDRG3, NEGR1, NEXMIF, NIPA1, NKX2-4, NONO, NPAS2, NPC1, NR2C2, NR3C1, NRK, NRL, NRN1, NRP1, NSMF, NUFIP2, NXT2, OLA1, ONECUT1, ONECUT2, OSBPL3, OTUD7B, OXSR1, PAIP2B, PAK5, PALM2AKAP2, PAN3, PARD6B, PBX3, PCDH19, PCDHA1, PCDHA10, PCDHA11, PCDHA12, PCDHA13, PCDHA2, PCDHA3, PCDHA4, PCDHA5, PCDHA6, PCDHA7, PCDHA8, PCDHAC1, PCDHAC2, PCGF3, PCGF5, PCSK1, PCSK6, PCSK7, PDCD4, PDE12, PDE4D, PDS5A, PER2, PFKM, PGR, PHC1, PHF1, PHF20L1, PHF8, PHOX2B, PHTF2, PI15, PIGK, PIK3R1, PLAG1, PLCG1, PLK3, POLE4, POPDC1, PPIL2, PPM1H, PPP1CB, PPP1R11, PPP1R16B, PPP1R3F, PPP2R2C, PPP2R5B, PRKAG2, PRKAR1A, PRKG1, PRPS1, PRRG1, PTBP3, PTEN, PTGER3, PTPRB, PURB, PUS7, PYGO2, QSOX2, RAC1, RAD21, RAD23B, RAD9A, RAI2, RANBP2, RAP1A, RAP2B, RAP2C, RAPGEFL1, RASA1, RBBP6, RBM24, RELL1, RGS9BP, RHOBTB1, RHOBTB3, RIMKLA, RIMS4, RIT1, RNF150, RPL15, RSU1, RTKN2, RUSF1, RXRA, S1PR1, SALL2, SASH1, SATB2, SCOC, SDHC, SELENON, SEMA3A, SENP5, SERBP1, SGCB, SH2B3, SH2D4B, SHB, SHMT1, SIAH2, SIN3A, SKAP2, SLC35C1, SLC5A3, SLC6A6, SLC6A8, SLC71A1, SLITRK3, SMAP2, SMARCC1, SMARCD2, SMARCE1, SMG7, SMIM15, SND1, SNTB1, SNTB2, SNX16, SOBP, SORBS2, SORCS1, SOX4, SP1, SPCS2, SPOPL, SPRED2, SPTLC2, SPTSSA, SREK1IP1, SRSF7, SS18, ST7, STAG2, STK24, STK4, SUPT16H, SUPT7L, SUSD6, SUZ12, SYNGR2, SYT11, TAMALIN, TANC1, TANC2, TBL1XR1, TBX2, TC2N, TCEA1, TENT4B, TFAP2B, TFAP2C, TFCP2L1, TGFBR1, TGFBR2, TIAM1, TLK2, TLL2, TMCC1, TMEM106B, TMEM121B, TMEM47, TMEM64, TNFRSF21, TNKS, TNKS2, TNPO1, TNRC6B, TOMM70, TPD52, TPD52L2, TRAF7, TRAPPC8, TRIAP1, TRIM36, TSC1, TSC22D3, TSC22D4, TSHZ3, TSPYL5, TWF1, UBE2D3, UBE2Z, ULK1, UNC5A, UNKL, USP14, USP44, USP46, VGLL3, VIM, VKORC1L1, VPS37B, VPS39, WARS2, WDR1, WLS, WNK1, WTAP, WWC2, XIAP, XKRX, XPO1, YAF2, YES1, YIPF5, YTHDF1, YWHAE, YWHAQ, YWHAZ, ZBTB33, ZC3H7B, ZFHX4, ZFP36L1, ZIC3, ZMIZ1, ZMYM4, ZNF3, ZNF516, ZNF652, ZNF664

Column: 425939.f1.xls-UP-hsa-mir-615
Genes (82): ADAMTS14, AGAP2, ARF3, ARL8A, B4GALT3, BRCA1, CD3E, CDH2, CENPB, CENPP, COL5A1, CPLX2, CTIF, CYTH2, DBN1, DMBX1, DNAJC6, DRD2, EFNA3, EIF5A2, ELN, ESRRA, ETS1, FBXL16, FOXP4, GGT7, GRIA4, GUCY2D, HAPLN4, HCN4, HIC2, HIP1, IGF2, JUND, LINGO1, LRRC73, MAP3K11, MED29, MGRN1, MNT, MPDU1, MSI1, NACC1, NCAM1, NCSTN, NECTIN4, NLGN2, OAS3, PAX5, PHF8, PHLDA3, PITX1, PPP1R12B, PPP5C, PRCC, RAB24, RAB5B, RGS6, RIMS4, RNF121, RXRB, SAMD10, SCN2B, SCRT2, SEMA4C, SERTAD3, SHANK3, SHMT2, SLC22A3, SOX12, SP7, SPMIP5, TBC1D10C, TEAD2, TMEM132B, TRAF4, VSTM2L, WNK1, ZBTB47, ZBTB7B, ZC3H7B, ZCCHC3

Column: 425939.f1.xls-UP-hsa-mir-720
Genes (5): DCUN1D4, DNMT3A, HNRNPA2B1, KCTD15, SAMD4B

Column: 425939.f1.xls-UP-hsa-mir-140
Genes (455): ABCA1, ABCB10, ABHD2, ACACA, ACP2, ACTR1A, ACVR2B, ADAM10, ADAM17, ADAM9, ADAMTS5, ADAMTS6, ADCY6, ADCY9, ADGRL2, AFF4, AFTPH, AGPAT4, AHCYL2, AKIRIN2, ALDH1A3, AMER1, ANK2, ANKFY1, ANKRD12, ANKRD52, ANO6, AP2B1, APLNR, APLP2, ARF5, ARFIP2, ARHGAP19, ARHGAP35, ARID2, ARL15, ARL4C, ARMCX6, ATG14, ATXN7L3, B3GALNT1, BACE1, BACH1, BAG1, BAG2, BAHD1, BAZ2B, BCL11A, BCL2, BCL2L1, BCL2L2, BDNF, BIRC6, BMP2, BSN, BTG1, C6orf47, CABLES2, CACNA1C, CALU, CAMK2N1, CAPN1, CAPRIN1, CBL, CCAR2, CCNT2, CD209, CDK6, CDYL, CELF1, CELF2, CEMIP, CERCAM, CLIC2, CMTM6, CMTR1, CNEP1R1, CORO2A, CREB3L1, CROT, CRTC3, CTCF, CUL3, CUX1, CYTH3, DAZAP2, DCAF11, DCLRE1C, DCUN1D3, DDX52, DENND11, DENND2B, DENND2D, DGKG, DNM1, DNM3, DOCK9, DOK4, DPYSL2, DRP2, DTX4, E2F7, EAF1, EEIG1, EGLN3, EGR2, EIF4G2, ELAVL2, EN2, EPB41L2, ERBIN, ERLEC1, EXTL1, FADS1, FAF2, FAIM, FAM222A, FAM222B, FBN1, FBXO21, FBXO33, FBXO45, FBXW7, FCHO2, FCRLB, FGF9, FLRT2, FNDC5, FOXG1, FOXK2, FOXN2, FOXP2, FXR1, GALC, GALNT16, GATAD2B, GET1, GIT1, GLI3, GLRX5, GLUL, GNG12, GOPC, GPD1L, GPR158, GPR161, GPR85, GUCD1, GYS1, HAND2, HBP1, HDAC4, HDAC7, HLF, HNRNPA3, HNRNPH3, HOXB5, HPCAL1, HPCAL4, HR, HS2ST1, HS6ST2, HSPA13, HSPG2, HYOU1, IGF1R, IGFBP5, IGSF3, ITK, JAG1, KAT2B, KAT7, KATNBL1, KBTBD2, KCMF1, KCNMA1, KCTD11, KCTD6, KDM7A, KIAA0232, KIF1C, KIF5A, KLF4, KLK10, KMT5B, KPNA1, KPNA4, LAMC1, LARP1, LDLR, LDLRAD4, LHFPL2, LIFR, LMX1A, LRP4, LSM14B, MACF1, MAFG, MAGI2, MAGIX, MAP1LC3A, MAP3K20, MAPK1, MAPRE3, MARCKS, MARK1, MARS2, MCF2L, MECP2, MED12L, MED13, METTL8, MGAT1, MICAL3, MIER3, MIPOL1, MKRN1, MMD, MNS1, MOB3A, MOCS2, MPP2, MVB12B, MYB, MYLK4, MYO10, NAALADL2, NAP1L5, NCAN, NCKAP1, NCS1, NCSTN, NDST1, NEXMIF, NFAT5, NFE2L2, NFYA, NKRF, NLK, NONO, NOVA1, NPR3, NR1I2, NR2F2, NREP, NRIP1, NSF, NUFIP2, NUMBL, NUP153, NUP188, NXN, OGT, OLA1, ONECUT2, OSTM1, OTUD7B, OTULINL, OTX2, PACSIN1, PAK2, PALM2AKAP2, PAPSS2, PARD6B, PAX9, PBRM1, PCDH11X, PCDH17, PCDH7, PCDH8, PDGFRA, PDSS2, PEAK1, PEDS1-UBE2V1, PGAP3, PHACTR2, PI4KB, PIN1, PIP4K2B, PITX2, PLEKHG3, PLPP3, PPEF2, PPP1CB, PPP1CC, PPP1R12A, PPP1R9A, PPP2R3A, PPTC7, PROSER1, PRRG1, PRSS23, PSRC1, PTBP3, PTCH1, PTEN, PTP4A3, PTPN1, PURB, RAB10, RALA, RALGPS1, RAP1B, RARB, RASGEF1B, RBBP4, RBFOX2, RBM39, RC3H1, REEP5, RFFL, RFT1, RFX7, RGMB, RHOA, RIC8B, RICTOR, RNF169, RNF19A, RNF44, RNF7, ROBO2, RPS6KA3, RRAS2, RTN3, SATB2, SCHIP1, SCN1A, SCN3A, SEL1L, SEMA3E, SGIP1, SHROOM3, SIAH1, SIRPA, SIRT1, SLAIN2, SLC10A4, SLC2A1, SLC38A2, SLC39A9, SLC41A2, SLC44A2, SLC5A3, SLC6A6, SLF2, SLTM, SMARCA2, SMARCC1, SMCR8, SMOC2, SMURF1, SNTB2, SNX2, SNX27, SNX29, SOBP, SOCS4, SOS1, SOX11, SOX12, SOX4, SP3, SP4, SPRED1, SPRED2, SPRY4, SRCAP, SRGAP3, SSR3, STAG2, STC2, STK3, STRADB, SULF1, SUSD6, SUZ12, SYN1, SYNC, SYNJ1, SYS1, TAB2, TAF2, TAF9B, TANC2, TBC1D12, TBC1D22B, TBC1D25, TEAD1, TENM1, TENT4A, TENT5A, TET3, TGFA, TGFBR1, TGIF2, TLE4, TLL2, TLR4, TMEM115, TMEM123, TMEM200B, TMEM260, TMEM50A, TMEM98, TNKS, TNN, TOM1L2, TRIM33, TRIM39, TRPS1, TSC22D2, TSPAN12, TSPOAP1, TSSK2, TSTD2, TTYH2, TTYH3, TYRO3, UBE2Q1, UBE2V1, UBXN10, UNKL, USP31, USP34, USP9X, VAMP2, VANGL2, VAPA, VCPIP1, VEGFA, VEZF1, WASF1, WBP1L, WDFY1, WDFY3, WNK4, YES1, YOD1, YWHAG, YWHAZ, ZBTB41, ZC3H4, ZC3H6, ZC3H7B, ZC3HAV1, ZFAND5, ZHX1, ZMYM4, ZNF346, ZNF770, ZNF777, ZNF800, ZNF827, ZYG11B

Column: 425939.f1.xls-UP-hsa-mir-451
Genes (14): AEBP2, CAB39, CDKN2D, EMSY, FBXO33, GATAD2B, GK, OSR1, PSMB8, SAMD4B, TSC1, TTN, VAPA, YWHAZ

Column: 425939.f1.xls-UP-hsa-mir-21
Genes (207): ABCD2, ACVR1C, ACVR2A, ADGRG2, AGO4, ALX1, AP1AR, AP3M1, ARHGAP24, ARHGEF12, ASF1A, ASPN, ATPAF1, BAHD1, BCL11A, BCL11B, BCL2, BCL7A, BEST3, BMP3, BMPR2, BNC2, BOLL, BRWD1, BTG2, BTK, CASKIN1, CBX4, CCDC34, CCL1, CCL20, CCL22, CCR7, CD69, CDC25A, CDK6, CHD7, CHIC1, CHL1, CNTFR, COL4A1, CPEB3, CREBL2, CRYBG2, DCUN1D3, DNAJA2, DNAJC16, DUSP8, EGR3, EHD1, EIF4EBP2, ELF2, EPHA4, FAM107B, FAM13A, FASLG, FBXO11, FCHO2, FGF1, GABRB2, GATAD2B, GID4, GLIS2, GLYR1, GRAMD2B, GTPBP1, GXYLT1, HNRNPU, IL12A, ITGB8, JAG1, JPH1, KBTBD6, KCNA1, KDM7A, KLF12, KLF3, KLF5, KLHL42, KRIT1, LANCL1, LCOR, LEMD3, LIFR, LMBR1, LRP6, LRRC57, MAP2K3, MAP3K1, MATN2, MBNL1, MEIS1, MICALL1, MINDY2, MPRIP, MRPL49, MSH2, MSL1, MSX1, MTMR12, NBEA, NFAT5, NFIB, NR2C2, NTF3, OLR1, OSR1, PAG1, PAIP2B, PAN3, PANK3, PBRM1, PCBP1, PCBP2, PCSK6, PDCD4, PDZD2, PELI1, PHF14, PI15, PIK3R1, PIKFYVE, PITX2, PLAG1, PLEKHA1, POM121, POM121C, PPARA, PPP1R3B, PPP3CA, PRKCE, PRP4K, PTCH1, PTGR3, PURB, RAB11A, RAB22A, RAB6A, RASGRP1, RBMS3, RBPJ, RECK, RFFL, RGS7BP, RHOB, RMND5A, RP2, RPS6KA3, SATB1, SC5D, SCML2, SCRN1, SKI, SLC10A7, SLC30A10, SLC35F6, SLC8A3, SMAD7, SMARCD1, SNTB2, SNX29, SOCS6, SOX2, SOX5, SOX7, SPART, SPRY1, SPRY2, SRL, SRSF3, STAG2, STK38L, STK40, TAGAP, TBX2, TENM4, TENT5A, TET1, TGFBI, TGFBR2, THBD, THRB, TIAM1, TIMP3, TMEM260, TNKS, TNPO1, TNRC6B, TNS1, TRAPPC8, TRIM33, TRMT5, UBE2D3, UQCRB, VCL, WNK3, WWP1, XKR8, YAP1, YOD1, ZBTB47, ZCCHC3, ZFP36L2, ZNF217, ZNF367, ZNF704, ZYG11B

Column: 425939.f1.xls-UP-hsa-miR-1975
Genes (151): ADARB1, ADARB2, ADCY1, AFF2, AKT2, AMER1, APC2, ARF3, ARFGAP1, ASPNAT, ATF6B, ATP8A2, ATP9A, BAHD1, BBS5, BLTP3A, BRAT1, C11orf21, C6orf132, CABP7, CACNA1C, CACNA1I, CADM4, CBX7, CCDC57, CCDC78, CCDC9B, CELF3, CHRNA4, CTIF, CYP2E1, DAG1, DGKQ, DHX33, DUSP3, EEPD1, EMC10, EME2, ENGASE, ENTREP2, ERF, ESS2, EXOC3L1, EYA3, FAM120C, FAM168B, FAM53B, FBXL19, FOXK1, FRMD4A, FZR1, GAB2, GABRQ, GALNT10, GOSR1, GPR173, GRWD1, HEMK1, HIC2, HS1BP3, IGF2BP1, IGFBP5, IGLON5, IL17REL, INS, IQSEC3, KCNK5, KIAA0513, KIAA0930, KIF13B, KIF1A, KIF26A, KIRREL1, KLF13, KLF16, KREMEN1, LAMP1, LDLRAD2, LHFPL4, LIF, LONRF2, LPIN3, LRRC4, MAML1, MAP2, MAP2K7, MAPT, MEF2D, MGAT3, MKNK2, MTCL2, MTERF4, NACC1, NALF2, NDST1, NTRK3, OSBPL5, PDE1C, PGGHG, PGPEP1, PIGQ, PIM1, POFUT2, POLR2C, POU2F1, POU4F1, PPP6R2, PRDM7, RAB11FIP4, RAB35, REPS2, RIMS3, RND1, RTF1, SAMD5, SAPCD2, SARM1, SCN4B, SDC3, SEPTIN9, SLC6A17, SLC7A1, SLC7A6, SPOCK2, ST3GAL4, ST6GALNAC6, STC2, SUN2, SYNPO, SYPL2, THRA, TIFAB, TMC6, TMEM179, TOLLIP, TOR4A, TPPP, TRAM2, TSPAN9, UBTF, URB1, USP12, USP36, VAMP2, VANGL1, VASH1, VGLL3, XYLT1, ZFYVE26, ZMIZ2, ZNF445

Column: 425939.f1.xls-UP-hsa-miR-1979
Genes (79): ADCY1, ADCY6, ALPK3, AMOTL1, ASB1, BNC2, BSDC1, CACNA2D2, CACUL1, CALHM1, CARHSP1, CBL, CCDC9B, CCNJL, CGNL1, CYTH1, DNAJB12, DSTYK, EIF4G3, ELOVL6, FOSL2, GNB1L, GPR26, GSG1L, GSTM4, H6PD, HBS1L, IFFO2, IGF2BP1, IL6R, KIF1A, KMT2A, KPNA6, LGR6, LONRF2, MAFK, MAP3K14, MAPT, MCOLN2, MDN1, MTAP, MTG2, MYOM3, NDST1, NFASC, NIPAL3, NR2C2, NSL1, OTUD7B, PAPPA, PER1, PKNOX2, POLR1B, PPARA, PRDM16, PTPRT, RAB11FIP4, RPS6KA2, SCRN1, SEC14L2, SLC25A42, SLC7A2, SPOUT1, SPRING1, ST7L, SVOP, SYT2, TBC1D24, THSD4, TLDC2, TMEM181, TMEM182, TNNI1, TSLIG2, USP49, VASH1, VPS13B, ZC3H7B, ZNF605

Column: 425939.f1.xls-UP-hsa-miR-764
Genes (98): ADCYAP1R1, ADGRA1, ADM2, AFDN, BOK, C10orf105, CCDC88C, CHD5, CKAP5, COLGALT1, CPM, DEF8, EEF2K, EME2, ENTREP2, EPB41L3, ERC1, ETV6, EVC, F7, FAM131C, FAM53A, FBXO31, FGFR1, FOXK1, FOXP4, FPGS, FUT3, FUT6, GALNS, GOSR2, GPX6, GRIP2, GUCD1, ICOSLG, IFT27, IL17REL, JMJD8, KBTBD12, KCNT1, KIAA0930, KIF1A, LLGL1, LRRC14, LYNX1, LYRM2, MACF1, MAPT, MARK4, MAT1A, MDN1, MECP2, MTHFR, MUC4, MYO9B, NCS1, NEK6, NHSL3, NPAP1, NSD2, P2RX6, PACSIN1, PCNT, PDPK1, PGPEP1, PIK3R2, PKD1, PLXDC1, PLXNA3, PWWP2B, PYGB, RAB29, RIMS3, RPL28, SLC25A10, SLC6A6, SLC9A8, SLIT1, SPTB, SUV39H1, SYT7, TBC1D2B, TIMP2, TK2, TMEM106A, TMEM201, TMEM63C, TNFRSF1B, TPM3, TRAF1, TSPAN9, TTC39A, TTN, TUT1, VDR, VPS13B, WDR90, WNT9A

Column: 425939.f1.xls-UP-hsa-miR-1972
Genes (125): ACSF3, ADAMTS14, ADCY1, ADCYAP1R1, ADGRL1, AK1, AKT2, ALDH5A1, ALPK3, ALX4, AMER1, ARHGAP26, ARMC5, ASB1, BMF, BMP8A, C1orf35, CAMKK2, CASP10, CASP9, CBFA2T3, CD99L2, CDC25B, CFAP47, CHRNB2, CHTF8, CLDN9, CMTM4, CPNE5, DAGLA, DEF8, DGCR2, DGKD, DPF3, EIF5AL1, EPB41L1, FAM120C, FOXK1, GNB1L, IDH1, IGF2, IL16, ILF3, INS, ITGB1BP1, KCNS1, KCTD11, KCTD17, KIAA1671, KLHDC7A, KPNA6, LHFPL4, LPCAT1, LSMEM2, MAFG, MAML1, MAPT, MAT1A, MDGA1, MDN1, MECP2, MGAM, MRPL49, MTF1, MTHFR, NACC1, NMT1, ONECUT2, PACSIN1, PAK6, PCSK9, PDAP1, PDXK, PHETA1, PITPNM2, PKD1, PLA2G2F, PLEKHA6, PLEKHG4B, PLK3, PLXNA1, POGK, POLDIP2, POM121, POU2F2, PROK1, RBM33, REM1, RGMA, RGS12, RHBDF1, RIMS3, RSPO4, RTL10, RXRA, SAMD10, SCAMP5, SCN4A, SEC14L5, SFXN5, SH3PXD2B, SHE, SLC23A2, SLC25A22, SLC25A25, SLC9A2, SLC9A8, SMPD3, SORCS1, SPECC1, SRCAP, SYNGR1, TAB1, TCL1B, TEF, TENM4, THSD4, TMEM229B, TMEM63A, TP53I11, VASH1, WDR97, ZDHHC8, ZNF282, ZNF747

Column: 425939.f1.xls-UP-hsa-miR-1285
Genes (215): ABR, ADA2, ADAM19, ADCY1, ADM2, AFF3, AHI1, AKAP13, ANAPC16, APC2, APOL6, APPBP2, AQP2, ARGFX, ARHGAP26, ARMC5, ARNT2, ASB6, ASPNAT, ASTN1, ATP8A2, BBS5, BMP8A, BRPF3, BTRC, C10orf105, CACNA1I, CAMK2A, CASP9, CBFA2T2, CD300LG, CDCP1, CDH23, CENPH, CEP44, CFAP263, CHRDL2, CLCC1, CREB5, CYCS, CYP8B1, DAB2IP, DIDO1, DNAJB12, DPYSL5, DUSP19, EEF2K, EFR3B, EHD2, EIF4G1, EME2, EVC, EXOSC6, FAM120C, FAM124A, FGD3, FMOD, FOXN3, FOXP4, FUT1, GFAP, GJC1, GNB1L, GNL3L, GPR26, GRIP2, GUCD1, H6PD, HDAC2, HEMK1, HMGB3, IBA57, IL12RB1, IL16, IL17REL, INTS2, IPCEF1, IQSEC3, ITPKB, JCAD, KCTD2, KDM8, KIAA1671, KIAA1755, KLK10, LARP1, LRRC27, LSS, LYNX1, MACF1, MAPK8IP3, MARVELD1, MDGA1, MDM4, MDN1, MECP2, MGLL, MICAL3, MLC1, MPIG6B, MRPS17, MS4A10, MTCL2, NECTIN1, NF2, NFAM1, NPLOC4, NT5DC3, NUMB, ODF2, OTULIN, PACRGL, PAPLN, PCNT, PDK1, PDLIM2, PDXK, PGPEP1, PHACTR4, PIP5K1C, PKD1, PLAC8, PLCXD1, PLEKHA6, PLEKHG4B, PLEKHH2, PLK3, PML, POFUT1, PPARA, PPP1R16B, PRKCA, PRND, PROSER3, PRR14L, PSD3, PTGIS, RAB11FIP3, RAB11FIP4, RABEPK, RBM19, RETREG3, RHBDL3, RIC3, RIMS3, RIMS4, RINL, RMI1, RNF125, RNF216, RNF4, RPL28, RRP8, RTL10, RTL6, SACK1G, SARM1, SC5D, SDC3, SETD4, SHISAL1, SIKE1, SLC17A5, SLC36A2, SLC46A1, SLC7A5, SMIM12, SMURF1, SNTB2, SNX22, SPN, SRRM4, SSH2, SSTR5, STARD9, STAT2, STK4, SYNGR1, SYNGR3, SYT13, SYT8, SZRD1, TAL1, TAS1R3, TBC1D20, TEAD3, TENM4, THSD4, TMT1A, TNNI1, TP53, TUB, UAP1L1, UBA1, UBA52, UBOX5, ULK1, VKORC1L1, VPS13B, VWA5B1, WWC3, XYLT1, YEATS2, ZFP3, ZMIZ2, ZNF264, ZNF322, ZNF490, ZNF497, ZNF500, ZNF557, ZNF609, ZNF677, ZNF764, ZNF81

Column: 425939.f1.xls-DOWN-hsa-mir-584
Genes (77): ABHD2, AFF4, ASPH, ATG14, ATRN, BCOR, CADPS, CAPRIN1, CLEC5A, DAND5, DNAJC6, DYRK2, EFCAB14, ELL2, EML1, ETF1, FBXO11, FBXW11, FEM1C, FOXN3, FZD7, GABRA4, GABRB2, GANAB, GPHN, HBS1L, HIF3A, HNRNPU, HOMER2, HOXA11, HSPA5, IL33, IREB2, LRP6, LRRTM2, MARCKS, MECP2, MEX3B, MYRIP, MZT1, NCOR1, NUFIP2, OLA1, PATZ1, PDGFA, PHACTR1, PHACTR4, PITX1, PLAG1, PRRX1, PTP4A1, RASGEF1A, RBFOX1, RPL10, SCAMP5, SLC30A7, SLC5A3, SPOPL, SPRY4, SRSF5, STYX, SYT7, TAFA5, TCF12, TET3, THBD, TMEM248, TMEM260, TTYH3, WSB2, WWC2, XPR1, YKT6, ZBTB44, ZIC1, ZNF512B, ZNF629

Column: 425939.f1.xls-DOWN-hsa-mir-221; 425939.f1.xls-DOWN-hsa-mir-222
Genes (302): AAK1, ACVR2B, ADAM11, ADAMTS6, AGFG1, AIDA, AJAP1, AKAP13, AMMECR1, ANAPC16, ANGPTL2, ANKHD1, ANKRD10, ANKRD52, AP3B2, AP3M1, APAF1, APPBP2, ARF4, ARID1A, ARK2C, ARK2N, ARNT, ASPH, ATAD2B, ATOSA, ATP11B, ATXN1, AXIN2, BBC3, BCL11B, BCL2L11, BEND4, BICDL1, BMERB1, BMF, BMI1, BRWD1, C3orf70, CAMKK1, CAPRIN2, CASZ1, CBFB, CBL, CCDC88A, CCN1, CD2AP, CD4, CD47, CDKN1B, CDKN1C, CDON, CHSY1, CLVS2, CNOT2, CPEB3, CREBZF, CRKL, CTTN, CUX2, CXCL12, DCAF12, DCAF7, DCLK1, DCUN1D1, DCUN1D4, DCX, DICER1, DKK2, DLG2, DMRT3, DNAL1, DPP8, DUSP19, DYRK1A, E2F2, ECPAS, EFCAB14, EIF3J, EIF5A2, EMX2, ERBB4, ESR1, ETS1, ETS2, FAM222B, FAT2, FIGNL2, FMR1, FNDC3A, FNDC3B, FOS, FOXN2, FOXO3, FPGT, FRS2, GABRA1, GLI2, GNAI2, GNAI3, GPM6A, GRB10, GTF2B, GTF2E1, H3-3A, HECTD2, HEG1, HIPK1, HIPK2, HNRNPA3, HOXA7, IGF1, IGF2BP2, IKZF4, IL1RAPL1, IRF2, IRX5, ITGA3, ITGB3, ITGB8, KANSL1, KBTBD6, KCNA1, KDR, KDSR, KHDRBS2, KIF16B, KIT, KLHL24, KMT2A, KPNA1, KPNA2, KSR1, KSR2, LGALSL, LHFPL2, LRRTM2, LYSMD1, MARCKS, MBD2, MED1, MEGF9, MEX3A, MIA3, MIDN, MIER3, MLLT6, MON2, MSL2, MYBL1, MYLIP, MYO10, NAA25, NAP1L1, NAP1L5, NDFIP1, NECTIN1, NFAT5, NFYB, NIPAL4, NLK, NOVA1, NRK, NSUN4, NTF3, NUFIP2, OLA1, OSBPL3, OSTM1, PAIP1, PAK1, PCDHA1, PCDHA10, PCDHA11, PCDHA12, PCDHA13, PCDHA2, PCDHA3, PCDHA4, PCDHA5, PCDHA6, PCDHA7, PCDHA8, PCDHAC1, PCDHAC2, PCGF3, PCMTD1, PDGFA, PDIK1L, PHACTR4, PHF2, PIK3R1, PITPNM2, PLCL2, PLCXD3, PLEKHA2, PNRC2, POGZ, PPP1R15B, PPP3R1, PRKRA, PRUNE1, PTBP3, PTCHD1, PTGR3, RAB1A, RAB22A, RALGAPA1, RANBP10, RANBP2, RBM24, RECK, REV1, RFX7, RGS6, RIMBP2, RIMS3, RND2, RNF4, RNF44, RNPS1, RSBN1L, RTL4, SBK1, SCD5, SEC62, SEMA3B, SH3BP4, SH3PXD2B, SHANK2, SLAIN2, SLC1A2, SLC2A13, SLC40A1, SLC4A4, SLITRK5, SNAP29, SNCB, SNX29, SNX4, SOCS1, SOCS3, SOX10, SOX11, SPRED2, SPTSSA, SRCIN1, SRSF10, SRSF2, ST8SIA1, STK24, STYX, SUN2, SYT10, TBC1D22B, TCF12, TCF3, TCF4, TET2, TFAP2A, THBS1, THRB, TIMP2, TIMP3, TIPARP, TLE3, TLNRD1, TMCC1, TMEM132B, TNRC6B, TOX, TP53BP2, TP53INP2, TRAM2, TRPC3, TRPS1, TSC22D3, UBE2J1, UPF1, VAPB, VASH1, VGLL4, WASF2, WDR35, WDR37, WDR47, WEE1, WSB2, YTHDC1, YWHAG, ZC3H13, ZEB2, ZFAND5, ZFP36, ZFPM2, ZFYVE16, ZMYM2, ZNF385A, ZNF618, ZNF629, ZNF654, ZSWIM4

Column: 425939.f1.xls-DOWN-hsa-let-7e
Genes (801): AAK1, ABCB9, ABCC5, ABL2, ACER2, ACSL6, ACTR10, ACVR1B, ACVR1C, ACVR2A, ACVR2B, ADAMTS1, ADAMTS14, ADAMTS5, ADAMTS6, ADAMTS8, ADCY9, ADIPOR2, ADRB1, ADRB2, ADRB3, AEN, AFDN, AFF2, AGO1, AGO3, AGO4, AHCTF1, AKAP5, AKAP6, AKT2, ALKBH1, ALPK3, AMER3, AMMECR1L, AMT, ANGPTL2, ANKFY1, ANKRD28, ANKRD46, ANKRD49, ANKRD52, AP1S1, APBB3, APC2, ARHGAP20, ARHGAP28, ARHGEF15, ARID3A, ARID3B, ARK2C, ARL4D, ARL5A, ARPP19, ARRDC4, ATAD2B, ATG16L1, ATG4B, ATOSB, ATP2B4, ATP7B, ATP8B4, ATPAF1, AWAT2, B3GAT1, B3GAT3, BACE2, BACH1, BAHD1, BCAP29, BCAT1, BCL2L1, BCL7A, BEGAIN, BEND4, BIN3, BLOC1S5, BLOC1S6, BNC2, BRD3, BRF2, BSN, BTBD3, BTBD9, BTF3L4, BTG2, BZW1, BZW2, C3orf52, C8orf58, C9orf40, CACFD1, CACNA1D, CACNA1E, CACNA1I, CACNG4, CALM1, CALN1, CALU, CANT1, CAP1, CAPN3, CASKIN1, CASP3, CBFA2T3, CBL, CBX2, CCDC93, CCL3, CCL7, CCND1, CCND2, CCNF, CCNJ, CCNJL, CCR7, CCSAP, CD200R1, CD86, CDC14B, CDC25A, CDC34, CDC42SE1, CDCA8, CDKN1A, CDV3, CDYL, CEBPD, CEMIP2, CEP120, CEP135, CEP164, CEP20, CERCAM, CGNL1, CHD4, CHD7, CHIC1, CHST3, CLASP2, CLCN5, CLDN12, CNOT2, CNOT6L, CNTRL, COIL, COL15A1, COL1A1, COL1A2, COL24A1, COL3A1, COL4A1, COL4A2, COL4A5, COL4A6, COL5A2, COL9A3, CPA4, CPD, CPEB1, CPEB2, CPEB3, CPEB4, CPED1, CPM, CPSF4, CRB2, CRCT1, CREM, CRTAP, CRY2, CTHRC1, CTNS, CTSC, CYP19A1, CYP46A1, CYTH3, DAGLA, DAPK1, DCUN1D2, DCUN1D3, DDI2, DDN, DDX19A, DDX19B, DENND11, DHX57, DIAPH2, DICER1, DKK3, DLC1, DLGAP4, DLST, DMD, DMP1, DNA2, DNAAF9, DNAJB9, DNAJC1, DNAL1, DOCK3, DORIP1, DOT1L, DPF2, DPP3, DPYSL3, DTX2, DTX4, DUSP1, DUSP16, DUSP4, DUSP9, DVL3, DYRK1A, DYRK2, DZIP1, E2F2, E2F5, E2F6, EDA, EDEM3, EDN1, EEA1, EEF2K, EFHD2, EGLN2, EGR3, EIF2S2, EIF4G2, ELF4, ELOVL4, ELP1, EOGT, EPB41, EPHA4, ERCC4, ERCC6, ERO1A, ETNK1, ETNK2, EZH1, EZH2, FAM135A, FAM234B, FAM43A, FARP1, FAS, FASLG, FAXC, FBXL12, FBXL19, FBXO45, FGD6, FGF11, FGF5, FHIP2B, FIGN, FIGNL2, FNDC3A, FNDC3B, FNIP1, FOXP1, FRAS1, FREM2, FRMD4B, FRS2, FZD4, GAB2, GABBR2, GABPA, GABRA6, GALC, GALE, GALNT1, GALNT15, GALNT2, GALNT4, GAN, GAS7, GATM, GCNT4, GDAP2, GDF6, GDPD1, GEMIN7, GGA3, GHR, GIPC1, GJC1, GLRX, GNAL, GNG5, GNPTAB, GNS, GOLGA4, GOLGA7, GOLT1B, GOPC, GPATCH3, GPR137, GPR26, GREB1, GRIK2, GRIN3A, GRK3, GRPEL2, GTF2I, GXYLT1, GYG2, HABP4, HAND1, HAS2, HDLBP, HECTD4, HIC1, HIC2, HIF1AN, HIF3A, HIPK2, HK2, HLF, HMGA1, HMGA2, HOOK1, HOXA9, HOXC11, HOXD1, HS2ST1, HTR1E, HTR4, ICMT, ICOS, IGDCC3, IGDCC4, IGF1, IGF1R, IGF2BP1, IGF2BP2, IGF2BP3, IGSF1, IKBKE, IKZF2, IL10, IL13, INPP5A, INSR, INTS2, INTS6L, IPO9, IQCB1, IRS2, ITGB3, ITGB8, KATNAL1, KATNBL1, KCMF1, KCNA6, KCNC1, KCNC4, KCNJ11, KCTD10, KCTD16, KCTD17, KCTD21, KIAA0930, KIAA1549, KIF21B, KLF9, KLHDC8B, KLHL24, KLHL31, KLHL6, KPNA1, KREMEN1, L2HGDH, LAMP2, LBH, LBR, LCOR, LCORL, LDB3, LGR4, LIMD1, LIMD2, LIN28A, LIN28B, LINGO1, LIPH, LMX1A, LOXL3, LOXL4, LPGAT1, LRFN4, LRIG1, LRIG2, LRIG3, LRRC20, LSM11, LTN1, LUC7L3, LY75, MAN2A2, MAP3K1, MAP3K3, MAP4K3, MAP4K4, MAPK11, MAPK1IP1L, MAPK6, MARS2, MASP1, MDFI, MECP2, MED6, MEF2D, MEGF11, MEIS2, MEIS3, MEX3A, MFAP3L, MGA, MGAT4A, MGLL, MIB1, MIEF1, MLLT10, MMP11, MNT, MOB3B, MOB4, MON2, MRS2, MTMR12, MTMR3, MTPN, MTUS1, MVB12B, MXD1, MYCBP, MYCL, MYCN, MYO1F, MYO5B, MYRIP, NAA30, NAGA, NAP1L1, NAPEPLD, NDST2, NEFM, NEK3, NEMP1, NEXMIF, NGF, NHLRC3, NID2, NIPA1, NIPAL4, NKAPD1, NKD1, NKIRAS2, NLK, NME4, NME6, NNT, NOVA1, NPEPL1, NPHP3, NRARP, NRAS, NRK, NRTN, NTN1, NTRK3, NUMBL, NXT2, NYNRIN, OLR1, ONECUT2, OPRM1, OSBPL3, OSMR, OTUD3, P2RX1, P4HA2, PACS2, PAG1, PAK1, PALD1, PANX2, PAPPA, PARD6B, PARM1, PBX2, PBX3, PCDH19, PCGF3, PCYT1B, PDE12, PDGFB, PDP2, PDPR, PEG10, PEX11B, PGM2L1, PGRMC1, PHACTR2, PHC3, PHF8, PIGA, PIK3IP1, PKN2, PLA2G15, PLA2G3, PLAGL2, PLD3, PLEKHG6, PLEKHG7, PLEKHH1, PLEKHO1, PLPP6, PLXNA4, PLXND1, PMAIP1, PNKD, POGLUT1, POGZ, POLL, POLR2D, POLR3D, POU2F2, PPARA, PPARGC1A, PPARGC1B, PPP1R12B, PPP1R15B, PPP1R16B, PPTC7, PRDM1, PRKAA2, PRKAB2, PRMT2IP, PRPF38B, PRRX1, PRTG, PTAR1, PTPRD, PTPRO, PTPRU, PUDP, PURB, PXDN, PXT1, PYGO2, RAB11FIP4, RAB15, RAB22A, RAB40C, RAG1, RALB, RALGPS1, RAMAC, RANBP2, RASGRP1, RASL10B, RB1, RBFOX1, RBFOX2, RBM38, RCN1, RDH10, RDX, REEP1, RFX6, RGS16, RGS6, RICTOR, RIMS3, RIOK3, RNF38, RNF44, RNF5, RNF7, RORC, RPS6KA3, RPUSD3, RRM2, RRP1B, RSPO2, RUFY3, SAMD12, SAMTOR, SBK1, SCD, SCN11A, SCN4B, SCN5A, SCRT2, SCUBE3, SCYL3, SEC14L1, SEC14L5, SEC24C, SEC31B, SEMA4C, SEMA4F, SEMA4G, SENP2, SENP5, SFT2D3, SGCD, SH2B3, SH3RF3, SIM2, SIRAL2, SKIDA1, SLAMF6, SLC12A9, SLC16A10, SLC16A14, SLC16A9, SLC1A4, SLC25A18, SLC25A24, SLC25A27, SLC2A12, SLC30A4, SLC30A7, SLC31A1, SLC35D2, SLC45A4, SLC4A4, SLC5A6, SLC5A9, SLC66A1, SLC6A1, SLC8A2, SLC9A9, SLCO5A1, SLF2, SMAD2, SMAP2, SMARCAD1, SMARCC1, SMC1A, SMCR8, SMIM3, SMUG1, SNAP23, SNN, SNX1, SNX16, SNX30, SNX6, SOCS4, SOST, SOWAHA, SOX13, SP8, SPATA2, SPEG, SPIRE1, SPRYD4, SPTBN4, SREK1, SREK1IP1, SRGAP3, SSH1, ST8SIA1, STAB2, STARD13, STARD3NL, STEAP3, STIMATE, STK24, STK40, STRBP, STX17, STX3, STXBP5, SUCLG2, SULF1, SURF4, SWT1, SYT1, SYT11, SYT2, SYT7, TAB2, TAF9B, TARBP2, TASOR, TBKBP1, TBX5, TEAD3, TECPR2, TET3, TEX261, TGDS, TGFBR1, THBS1, THOC2, THRSP, TIMM17B, TLNRD1, TMC7, TMED5, TMEM121B, TMEM143, TMEM234, TMEM26, TMEM65, TMPRSS2, TNFAIP3, TNFRSF1B, TNFSF9, TOB2, TP53, TPP1, TRABD, TRANK1, TRAPPC1, TRHDE, TRIB1, TRIB2, TRIM67, TRIM71, TRIOBP, TRPM6, TSC1, TSC22D2, TSPAN2, TTC31, TTL, TTLL4, TUSC2, TXLNA, UBE2G2, UBFD1, UBXN4, UFM1, UGGT1, UHRF1, UHRF2, ULK2, UNC5A, USP21, USP24, USP32, USP38, USP44, USP47, USP6, UTP15, UTRN, VANGL2, VASH2, VAV3, VCF1, VGLL3, VPS26B, VSNL1, WARS2, WASL, WDR37, WIPI2, WNT1, XK, XKR8, XYLT1, YAF2, YBX2, YOD1, YPEL2, YTHDF3, ZBTB39, ZBTB5, ZC3H3, ZCCHC3, ZFYVE16, ZFYVE26, ZNF200, ZNF275, ZNF280B, ZNF282, ZNF322, ZNF354A, ZNF362, ZNF473, ZNF512B, ZNF516, ZNF566, ZNF583, ZNF644, ZNF689, ZNF697, ZNF710, ZNF740, ZNF784, ZPLD1, ZSWIM5
